Paper: PMC5763532 (part 2 of 2)
Source: Rummagene, which extracts columns of genes from supplementary tables. Genes are given as human symbols even where the study used another organism, and not in the table's order.

Column: 12864_2017_4375_MOESM11_ESM.xlsx-ESC_VS_OFF_UP-Table_S4c_Upregulated_genes_in_ESCAPED_ESC_HBEC_CDC6_Tet-ON_cells
Genes (1816): AADAT, AARS2, ABCA13, ABCB10, ABHD11, ABR, ABRACL, ACAD9, ACADM, ACAT2, ACLY, ACOT2, ACOX3, ACSS2, ACTB, ACTG1, ACTN1, ACTR2, ACYP1, ADAM19, ADAM21, ADAM22, ADAM23, ADAM28, ADAMTS12, ADAMTS6, ADAMTSL1, ADAR, ADAT3, ADD2, ADGRB3, ADGRF1, ADGRL2, ADH5, ADIPOR1, ADM, ADNP2, ADRB2, ADSS2, AEBP1, AFG2A, AHCTF1, AJM1, AKT3, ALDH16A1, ALDH1A3, ALDH1L2, ALDH2, ALDH9A1, ALDOA, ALDOC, ALG14, ALG8, ALPK2, ALX1, ALYREF, ANGPTL4, ANK3, ANKRD33B, ANKRD44, ANLN, ANO4, ANO5, ANP32E, ANTXR2, ANXA1, ANXA2, ANXA5, ANXA6, AP1B1, APAF1, APBB1, APCDD1L, APH1A, APLN, APOE, APOL1, APOL2, APOL6, ARF1, ARHGAP11A, ARHGAP18, ARHGAP24, ARHGAP25, ARHGAP29, ARHGAP31, ARHGAP33, ARHGDIA, ARHGDIB, ARHGEF26, ARHGEF28, ARHGEF39, ARHGEF40, ARID4B, ARL15, ARL4C, ARLN, ARPC5, ARRB1, ARSB, ARV1, ASAP2, ASF1B, ASPH, ASPM, ATAD2, ATAD5, ATP11C, ATP1B1, ATP5F1A, ATP5F1C, ATP5MC1, ATP5MC3, ATP5PB, ATP6V1D, ATP7A, ATP8B2, ATRIP, AUNIP, AURKA, AURKB, B3GLCT, B4GALNT1, B4GALT6, BABAM1, BACE2, BAG2, BAG3, BANK1, BARD1, BCCIP, BCHE, BCL2, BCL2A1, BCLAF1, BDH1, BDKRB2, BEX1, BICC1, BIRC5, BLM, BLZF1, BNIP3, BOLA1, BPNT1, BRCA1, BRCA2, BRCC3, BRD9, BRIP1, BRIX1, BROX, BRSK2, BRWD3, BST2, BTN2A2, BTN3A2, BTN3A3, BUB1, BUB1B, C14orf119, C18orf54, C1GALT1C1, C1QTNF6, C1orf115, C1orf21, C1orf216, C1orf35, C1orf53, C21orf58, C2CD2, C4orf33, C4orf46, C5, C5orf15, C5orf34, C7orf25, CA9, CACNA2D1, CACYBP, CADM1, CALM2, CALM3, CAMK4, CAND1, CAP1, CAP2, CAPN2, CARD10, CARD11, CARD16, CARD6, CARHSP1, CASP1, CASP7, CASP8AP2, CATSPERB, CAVIN1, CBR1, CBR3, CBX3, CC2D2A, CCBE1, CCDC117, CCDC138, CCDC15, CCDC18, CCDC28B, CCDC68, CCDC69, CCDC77, CCDC80, CCN1, CCN2, CCNA2, CCNB3, CCND3, CCNE1, CCNE2, CCNF, CCNG1, CCSAP, CCT2, CCT3, CCT5, CD1D, CD276, CD59, CD83, CDC20, CDC25A, CDC27, CDC45, CDC5L, CDC6, CDC7, CDCA2, CDCA3, CDCA4, CDCA5, CDCA7, CDCA8, CDIN1, CDK1, CDK14, CDK18, CDK2, CDK4, CDK5R1, CDKN2C, CDS1, CDSN, CDT1, CEACAM1, CEMIP, CEMIP2, CENPC, CENPE, CENPF, CENPH, CENPI, CENPK, CENPL, CENPM, CENPN, CENPO, CENPP, CENPQ, CENPT, CENPU, CENPW, CEP112, CEP128, CEP135, CEP15, CEP170, CEP192, CEP350, CEP55, CEP72, CEP78, CERCAM, CETN2, CFAP251, CFH, CFI, CFL1, CHAC2, CHAF1A, CHAF1B, CHCHD1, CHD1L, CHD4, CHEK1, CHEK2, CHFR, CHM, CHML, CHMP6, CHODL, CHRNA5, CHST10, CHST12, CHST2, CHSY3, CHTF18, CIP2A, CISD1, CIT, CITED4, CKAP2L, CKS1B, CKS2, CLK2, CLN5, CLSPN, CMPK2, CNGA1, CNIH3, CNN3, CNOT10, CNP, CNPY4, CNTLN, CNTN1, COA3, COA6, COL12A1, COL4A1, COL4A2, COL4A4, COL5A2, COMMD4, COMMD9, COPA, COPS9, CORO1A, COX16, COX6B1, COX7B, CPA6, CPAP, CPNE8, CPPED1, CPVL, CRABP2, CRACD, CRYZ, CSE1L, CSF3, CSRP2, CSTF2T, CTDSPL2, CTNNAL1, CTNNB1, CTSC, CTSS, CUTA, CUTC, CXCL8, CXXC5, CYB5B, CYP24A1, CYP27C1, CYP2J2, CYP51A1, CYYR1, DAB2, DAP, DARS2, DBF4, DBI, DBNL, DCAF6, DCAF8, DCBLD2, DCK, DCLK1, DCLRE1B, DCPH1, DCTPP1, DDIAS, DDX24, DDX39A, DDX46, DDX47, DDX60, DDX60L, DEGS1, DEK, DENND1B, DENND5B, DEPDC1, DEPDC1B, DEPDC5, DGLUCY, DHFR, DHTKD1, DHX15, DHX9, DIAPH1, DIAPH3, DISP2, DKK1, DKK2, DKK3, DLG4, DLGAP5, DLX1, DNA2, DNAH14, DNAJA1, DNAJB4, DNAJB5, DNAJC12, DNAJC9, DNER, DNM1L, DNM3, DNMBP, DNMT1, DOCK1, DOCK11, DOCK7, DONSON, DPY19L1, DPYSL2, DRC9, DRG1, DSCC1, DSEL, DSN1, DTL, DTNA, DTX3L, DTYMK, DUSP23, DUSP4, DUT, DYNC1I1, DYNC1I2, DYNC2H1, DZIP1L, E2F1, E2F2, E2F7, E2F8, EBP, ECD, ECM1, ECT2, EDA, EDARADD, EDEM3, EDN1, EDNRA, EEIG2, EFCAB11, EFNA1, EFTUD2, EGLN3, EHD4, EID1, EID2, EIF2AK2, EIF4A3, EIF4E2, EIF4EBP2, EIF4ENIF1, ELAC1, ELAPOR2, ELAVL2, ELOVL6, ELP4, EME1, EML6, EMP3, ENC1, ENO1, ENO2, ENPP1, ENPP4, ENSA, ENTPD7, ENY2, EPB41L2, EPDR1, EPG5, EPHA3, EPHX4, EPN3, EPSTI1, ERAP2, ERCC1, ERCC6L, ERG28, ERGIC2, ERH, ERI1, ERI2, ESCO2, ESM1, ESPL1, ESRRG, ETFDH, ETNK1, ETV1, EVA1A, EVI2B, EXO1, EXOSC10, EXOSC2, EXOSC3, EXOSC9, EXT1, EXTL2, F3, FAABTP, FADS2, FAM111A, FAM111B, FAM133A, FAM161A, FAM184A, FAM20B, FAM81A, FAM89A, FANCA, FANCB, FANCD2, FANCG, FANCI, FANCL, FANCM, FAP, FAR2, FASN, FAXC, FBN1, FBXL2, FBXL7, FBXO33, FBXO5, FDFT1, FDPS, FEN1, FERRY3, FGF5, FGFBP1, FGFR1, FH, FIGNL1, FIRRM, FLI1, FLRT2, FLVCR1, FOXC2, FOXM1, FOXRED2, FRG1, FRMD4B, FRMD5, FRY, FSAF1, FSCN1, FSIP2, FST, FSTL1, FTSJ3, FUBP1, FUOM, FUS, FZD4, G2E3, GAB3, GABPA, GALNT1, GALNT12, GALNT14, GALNT2, GALNT5, GALNT6, GAPDH, GAS1, GAS2L1, GAS2L3, GATB, GBA1, GBE1, GBP1, GBP2, GBP4, GBP5, GDF11, GEMIN6, GEN1, GGH, GGT7, GINS1, GINS2, GINS3, GINS4, GJA3, GJB5, GJC1, GLA, GLCE, GLIPR1, GLMN, GLMP, GLO1, GMNN, GNA15, GNB1L, GNB3, GNB4, GNG11, GNL2, GOLGA4, GOLM1, GORAB, GPATCH2, GPC4, GPM6A, GPR137B, GPR161, GPR27, GPRIN1, GRAMD2B, GRK5, GSDMC, GSDMD, GSTA4, GSTCD, GSTO2, GTF2B, GTSE1, GUCD1, GUCY1B1, GUK1, GULP1, H1-2, H2AX, H2AZ1, H2BC12, HASPIN, HAT1, HAUS1, HAUS5, HAUS8, HCN3, HDAC1, HDAC8, HDAC9, HDHD2, HDX, HECTD2, HELLS, HELZ2, HERC4, HERC5, HERC6, HES4, HFE, HGSNAT, HIBCH, HJURP, HLA-B, HLA-DOB, HLA-DPA1, HLA-DQB1, HLA-DRB1, HLTF, HMCN1, HMGA2, HMGB1, HMGB3, HMGCR, HMGCS1, HMGN5, HMOX2, HMSD, HNRNPA2B1, HNRNPD, HNRNPDL, HNRNPM, HNRNPU, HOXB3, HPRT1, HROB, HSBP1, HSD17B7, HSH2D, HSP90AA1, HSPA1A, HSPA1B, HSPA2, HSPA8, HSPH1, IARS2, IBA57, IDI1, IFI16, IFI27, IFI35, IFI44, IFI44L, IFI6, IFIH1, IFIT1, IFIT3, IFIT5, IFITM1, IFITM2, IFITM3, IFNE, IFNK, IFT25, IFT70A, IGF2R, IGSF3, IGSF9, IKBKE, IL20RA, IL31RA, IL7, ILF2, ILK, IMP3, INCENP, INO80C, INSC, INSIG1, INTS3, INTS6L, IPO9, IQGAP3, IRF7, IRS1, ISL1, ISOC1, ITGA4, ITGA5, ITGA6, ITGB3BP, ITGB5, ITGB6, ITGBL1, ITM2A, ITPKB, ITPR2, IVL, IVNS1ABP, JAKMIP2, JAZF1, KBTBD4, KBTBD8, KCNJ13, KCNJ15, KCNK1, KCNK2, KCNMB4, KCNQ3, KCNQ5, KCNT2, KCTD10, KCTD3, KCTD4, KCTD8, KDM5B, KHDRBS1, KHDRBS3, KIAA0586, KIAA1549L, KIF11, KIF14, KIF15, KIF18A, KIF18B, KIF20B, KIF22, KIF23, KIF24, KIF2C, KIF4A, KIF4B, KIFAP3, KIFBP, KIFC1, KIRREL1, KLHDC3, KLHL13, KLHL22, KLHL42, KLK5, KLK9, KMT5A, KNL1, KNSTRN, KNTC1, KPNA2, KRT222, KRT6B, KRT8, KRTAP2-3, KYAT3, L3MBTL3, LAMA2, LAMC1, LAP3, LASP1, LBR, LCLAT1, LCMT2, LCP1, LDAH, LDHA, LDHB, LDLR, LGALS1, LGALS8, LHFPL6, LIG1, LIMD2, LIN9, LIPA, LIPG, LMNA, LMNB1, LMO2, LMO7, LNPK, LOXL2, LPAR1, LPCAT1, LPIN1, LRCH2, LRFN5, LRP3, LRP8, LRR1, LRRC20, LRRC45, LRRC71, LRRCC1, LSM3, LSS, LTB, LTBP1, LTBP2, LXN, LY75, LYPD3, LYPD6, LYPLA2, LYPLAL1, MACROH2A1, MAD2L1, MAGED1, MAGEE1, MAGOHB, MALT1, MAML2, MAMLD1, MAN1A1, MANEA, MANEAL, MAP4, MAPK3, MAPRE1, MAPRE2, MARCHF2, MARCKS, MARCKSL1, MASTL, MATN3, MBD2, MCL1, MCM10, MCM2, MCM3, MCM4, MCM5, MCM6, MCM7, MCM8, MCOLN3, MCRIP1, MCTP1, MCUB, MDH1, MDM2, MECOM, MED11, MED15, MED31, MEF2C, MELK, MEMO1, METTL13, METTL21A, METTL3, MFAP2, MFAP5, MFSD1, MGME1, MGST3, MICB, MICU2, MINDY1, MIS18A, MIS18BP1, MKI67, MKX, MLKL, MLLT11, MMD, MME, MMS22L, MND1, MNMIP1, MOK, MOXD1, MPC2, MPDZ, MRE11, MRGPRX3, MRPL14, MRPL16, MRPL17, MRPL50, MRPS14, MRPS21, MRPS28, MSANTD2, MSANTD3, MSH2, MSH6, MSMO1, MSN, MSRB3, MT2A, MTBP, MTFR2, MTHFD1, MTMR11, MTX1, MVD, MVK, MX1, MX2, MYB, MYBL1, MYBL2, MYCBPAP, MYH10, MYH15, MYH9, MYL12A, MYL6, MYL9, MYO7A, MYZAP, N4BP3, NAALAD2, NADK2, NAE1, NAGK, NAP1L2, NAP1L3, NAP1L5, NAPA, NASP, NAV1, NAV3, NCAPD2, NCAPD3, NCAPG, NCAPG2, NCAPH, NCAPH2, NCF2, NCSTN, NDC1, NDC80, NDUFA2, NDUFB3, NDUFB6, NECAP2, NECTIN3, NEDD4, NEDD4L, NEGR1, NEIL3, NEK2, NEK6, NEK7, NELL2, NEMP1, NET1, NF2, NFE2L3, NFKBIZ, NFS1, NHLRC3, NIF3L1, NINL, NIPSNAP3A, NKX6-1, NLK, NLRC5, NLRP2, NLRP3, NME1, NME7, NMI, NMU, NNMT, NOL11, NOP10, NOSIP, NOVA1, NPTN, NR2F1, NR3C2, NREP, NRG2, NRGN, NRIP3, NRM, NRP1, NRSN2, NSD2, NSDHL, NSL1, NSMCE2, NSMCE4A, NSUN2, NT5E, NTAN1, NTM, NTNG1, NUAK2, NUBP1, NUCKS1, NUDCD1, NUDT1, NUF2, NUP107, NUP133, NUP155, NUP160, NUP35, NUP37, NUP50, NUP62, NUP85, NUP93, NUSAP1, NXT2, OAS1, OAS2, OAS3, OASL, OAZ2, OGDH, OIP5, OPN3, ORC1, ORC3, ORC6, OSGEPL1, OST4, OTUB2, OTULINL, OXCT1, P3H3, P4HA3, PABIR2, PAM, PANK4, PAPSS2, PAQR4, PARD3B, PARG, PARP1, PARP10, PARP14, PARP2, PARP9, PARPBP, PASK, PBK, PBX1, PCDH17, PCDH18, PCDH20, PCDH7, PCDH9, PCDHA1, PCDHA11, PCDHA12, PCDHA13, PCDHAC1, PCDHAC2, PCDHB10, PCDHB12, PCDHB13, PCDHB14, PCDHB15, PCDHB16, PCDHB2, PCDHB5, PCDHB6, PCDHB8, PCDHB9, PCGF6, PCLAF, PCNA, PCSK7, PCSK9, PCYT2, PDCD1LG2, PDCD6, PDE3B, PDE5A, PDE6D, PDHB, PDK1, PDK3, PDLIM2, PDSS1, PDZD2, PEA15, PEX11B, PEX2, PEX5L, PFKFB4, PFKP, PGAM1, PGK1, PGM1, PGM2L1, PGP, PGRMC1, PHEX, PHF11, PHF19, PHF20L1, PHIP, PHLPP1, PHTF1, PI4K2B, PI4KA, PIAS2, PIAS3, PIGC, PIGM, PIGN, PIK3C3, PIK3R3, PIK3R4, PIWIL1, PKIA, PKM, PKMYT1, PKN3, PLA2G4A, PLAGL1, PLAT, PLAU, PLCL2, PLEK2, PLEKHH2, PLEKHO1, PLIN3, PLK1, PLK2, PLK4, PLOD2, PLPP2, PLPP3, PLS3, PLSCR1, PLSCR4, PML, PMVK, PNKP, PNP, PNPLA3, PNPT1, POC1A, POF1B, POGZ, POLA1, POLA2, POLD1, POLD3, POLE, POLE2, POLM, POLQ, POLR1F, POLR2L, PON2, POP1, POP7, PPARG, PPFIA4, PPHLN1, PPIA, PPIF, PPIH, PPM1K, PPP2R1B, PPP2R2B, PPP4R1, PRC1, PRDM10, PRDM8, PRDX1, PRICKLE2, PRIM1, PRIM2, PRKAA2, PRKACB, PRKAR1B, PRKD1, PRKDC, PRMT6, PRMT9, PRORP, PROS1, PRP4K, PRPF3, PRPF31, PRPS2, PRR11, PRR5L, PRRG1, PRSS23, PRUNE1, PSD4, PSMA1, PSMA2, PSMA3, PSMA4, PSMA5, PSMA6, PSMB1, PSMB2, PSMB3, PSMB4, PSMB5, PSMB8, PSMC3, PSMC3IP, PSMD1, PSMD11, PSMD13, PSMD2, PSMD4, PSMD6, PSME2, PSME3, PSME4, PTGS2, PTHLH, PTPRD, PTTG2, PURA, PWWP3B, PXMP2, PYCR3, PYGO1, QRICH1, QSOX1, RAB25, RAB3GAP2, RAB9B, RABGAP1L, RABIF, RACGAP1, RAD1, RAD18, RAD21, RAD51, RAD51AP1, RAD51B, RAD54B, RAD54L, RADX, RANBP1, RANBP17, RASA3, RASAL2, RBBP7, RBBP9, RBL1, RBM11, RBM3, RBM34, RBM45, RBM8A, RBMS3, RBPMS, RBX1, RDX, RECQL, RECQL4, RELT, RFC2, RFC3, RFC4, RFC5, RFWD3, RFX5, RFX7, RGL1, RGMB, RIC8A, RIDA, RIGI, RIMS2, RIT1, RMI1, RMI2, RNASEH2A, RNASEH2C, RNASEL, RNF180, RNF2, RNF207, RNFT1, ROBO2, ROMO1, RPA1, RPA3, RPGRIP1L, RPL39L, RPP30, RPS6KC1, RRM1, RRM2, RRP15, RRP7A, RSPO3, RTCB, RTKN2, RTL8B, RTTN, RUSC1, RUVBL1, S100A10, S100A11, S100A13, S100A16, S100A2, S100A3, S100A7, S100A8, S100A9, S100PBP, S1PR3, SAAL1, SACK1D, SAMD5, SAMD9, SAMD9L, SAMHD1, SAP130, SAP30, SASS6, SATB1, SC5D, SCARA3, SCCPDH, SCEL, SCFD2, SCLT1, SCN2A, SDC2, SDCBP, SDCCAG8, SDF2L1, SDHA, SDHC, SDK1, SEC14L2, SEMA3A, SEMA6A, SERPINB8, SERPING1, SERPINI1, SERTAD4, SESTD1, SETDB1, SF3B4, SFN, SFR1, SFRP1, SFXN2, SFXN3, SGK1, SGO1, SGO2, SH3BP5L, SH3TC2, SHCBP1, SHFL, SHMT1, SHPK, SHROOM4, SKA1, SKA2, SKA3, SKIC8, SKP2, SLAMF7, SLC1A1, SLC22A17, SLC25A1, SLC25A13, SLC25A24, SLC25A40, SLC25A44, SLC25A46, SLC27A6, SLC29A1, SLC2A13, SLC2A6, SLC35F3, SLC38A5, SLC38A6, SLC39A1, SLC39A10, SLC39A8, SLC45A3, SLC8A1, SLCO1B3, SLCO4C1, SLF1, SLFN12, SLFN13, SLIT2, SLITRK5, SLITRK6, SMAD9, SMARCA5, SMC1A, SMC2, SMC4, SMCHD1, SMCO4, SMS, SMTN, SMYD2, SMYD3, SNCA, SNRK, SNRNP200, SNRNP25, SNRNP70, SNRPB, SNRPD1, SNRPD2, SNRPD3, SNRPE, SNX10, SNX27, SOAT1, SOBP, SOD1, SORBS2, SOX9, SP100, SP110, SP140L, SP8, SPAG5, SPARC, SPART, SPC24, SPC25, SPDL1, SPG7, SPICE1, SPIN4, SPOCD1, SPOCK1, SPRED3, SPRTN, SPRY2, SPTLC3, SQLE, SRBD1, SRGAP2, SRGN, SRP9, SRPX, SRPX2, SRRD, SRRT, SRSF1, SRSF10, SRSF2, SRSF7, ST8SIA4, STAC, STAMBPL1, STARD13, STARD3NL, STAT1, STAT2, STC1, STEAP1, STIL, STMN1, STON2, STS, SUB1, SUCO, SUMF1, SUMO1, SUOX, SUPT16H, SUSD4, SUSD5, SUV39H1, SUV39H2, SVEP1, SYDE1, SYNE1, SYNJ2, SYTL4, TACC3, TADA1, TAF1A, TAF5, TAGLN, TAGLN2, TAGLN3, TARS2, TATDN2, TBC1D1, TBC1D8B, TBCE, TBX3, TCEAL1, TCEAL8, TCEAL9, TCF19, TCF4, TCF7L1, TCN2, TCTN2, TDP1, TDRD7, TDRKH, TEAD2, TEDC1, TEDC2, TENM3, TFB2M, TFDP1, TFPI, TGFBR2, TGM2, THBS2, THEM4, THOC3, THSD4, THUMPD2, TICRR, TIMELESS, TIMM17A, TIMM21, TIMM23, TIMP2, TIPE1, TJP2, TK1, TLCD4, TLE4, TLL1, TLN2, TLR1, TLR6, TM4SF1, TMA7, TMCO1, TMEM14A, TMEM165, TMEM183A, TMEM45A, TMEM47, TMEM74, TMEM74B, TMEM97, TMEM98, TMPO, TMPRSS11E, TMPRSS15, TMSB10, TMSB15B, TMSB4X, TMTC3, TNFRSF11A, TNS1, TNS2, TNS3, TOMM40L, TOMM5, TONSL, TOP1, TOP2B, TOP3B, TOPBP1, TOR1AIP1, TOR1AIP2, TP53BP2, TPGS2, TPI1, TPM3, TPM4, TPR, TPX2, TRA2B, TRAF2, TRAF5, TRAIP, TRDMT1, TREX1, TRIM14, TRIM21, TRIM38, TRIM59, TRIP13, TRMT10A, TRMT1L, TRMT2A, TRO, TSHZ1, TSLIG3A, TSLIG3B, TSNAX, TTC12, TTC38, TTK, TTLL7, TTPA, TUBA1A, TUBA1B, TUBA1C, TUBA4A, TUBB, TUBB2A, TUBB3, TUBB4B, TUBB6, TUBG1, TUBGCP5, TUG1, TWIST1, TXN2, TXNDC16, TXNDC9, TXNL1, TXNL4A, TYMS, TYRO3, U2SURP, UBA3, UBA6, UBA7, UBAP2L, UBE2D3, UBE2E3, UBE2L3, UBE2N, UBE2NL, UBE2Q1, UBE2T, UBR7, UCHL5, UFC1, UFD1, UGCG, UHMK1, UHRF1, UMPS, UNC5C, UNG, UPRT, UQCR10, USF1, USP18, USP5, UTP20, UTP25, VAMP4, VAMP8, VANGL1, VANGL2, VARS1, VARS2, VASH1, VASH2, VASP, VCAN, VCL, VCP, VEGFC, VEPH1, VIM, VNN1, VPS25, VPS29, VPS35L, VPS45, VPS72, VRK1, VSIG1, VSIG10, WBP11, WDHD1, WDR17, WDR37, WDR62, WDR76, WDR77, WDR90, WEE1, WNK3, WNT5A, WNT7A, WRAP53, WTAP, WWTR1, XAF1, XDH, XRCC2, XRCC3, XRCC4, XRCC5, XRCC6, XXYLT1, XYLT1, YLPM1, YOD1, YWHAH, ZBED6, ZBTB18, ZBTB47, ZBTB9, ZC3H11A, ZC3H4, ZCCHC2, ZDHHC6, ZFHX4, ZFP14, ZFP28, ZFP36L2, ZFP82, ZFPM2, ZGRF1, ZIC2, ZIK1, ZNF100, ZNF107, ZNF143, ZNF165, ZNF215, ZNF236, ZNF253, ZNF273, ZNF300, ZNF341, ZNF347, ZNF350, ZNF354C, ZNF367, ZNF385B, ZNF407, ZNF43, ZNF44, ZNF443, ZNF471, ZNF486, ZNF512, ZNF519, ZNF577, ZNF585A, ZNF608, ZNF669, ZNF678, ZNF680, ZNF682, ZNF684, ZNF704, ZNF711, ZNF737, ZNF738, ZNF799, ZNF804A, ZNF804B, ZNF829, ZNF844, ZNF85, ZNF850, ZNF90, ZNF92, ZSWIM5, ZW10, ZWILCH, ZWINT

Column: 12864_2017_4375_MOESM11_ESM.xlsx-ESC_VS_OFF_DOWN-Table_S4d_Down_regulated_genes_in_ESCAPED_ESC_HBEC_CDC6_Tet-ON_cells
Genes (1408): A4GALT, AARS1, ABCA1, ABCA12, ABCB6, ABCC3, ABCF2, ABCG1, ABHD14B, ABITRAM, ABLIM1, ABTB2, ACAD11, ACBD4, ACSL1, ACTMAP, ACTR3B, ADA, ADA2, ADAM8, ADAMTS13, ADAP1, ADCK2, ADGRG1, ADM2, ADSS1, ADTRP, AGAP3, AGK, AGR2, AHCYL2, AHR, AIFM3, AIRIM, AJUBA, AKIP1, AKNA, AKR1B1, AKR1C1, AKR1C2, AKTIP, ALDH3A1, ALDH3B1, ALDH4A1, ALDH6A1, ALG2, ALKBH3, ALKBH4, ALPK1, ALS2CL, AMER1, AMIGO2, AMOTL2, AMT, ANAPC16, ANGEL1, ANGPT4, ANK1, ANKMY1, ANKRA2, ANKRD11, ANKRD65, ANKS3, ANO9, AOC3, AOPEP, AP1S3, AP4E1, APBA3, APC2, APH1B, APLP1, APOBEC3D, AREG, ARF5, ARFGAP3, ARG2, ARHGAP26, ARHGAP27, ARHGAP40, ARHGAP44, ARHGEF16, ARHGEF35, ARHGEF37, ARHGEF4, ARHGEF5, ARIH1, ARL4D, ARMC10, ARMCX2, ARRDC1, ARRDC2, ARRDC4, ARSI, ARVCF, ASAP3, ASB1, ASCL2, ASIC3, ASNS, ASPHD1, ASS1, ATAD3C, ATAT1, ATF3, ATF4, ATG4D, ATP6V0E2, ATP6V1F, ATP9A, ATXN1, ATXN7L1, AUTS2, AVPI1, AZI2, B3GNT4, B3GNT9, B9D1, BAIAP2L1, BBC3, BCAM, BCAN, BCAS4, BCAT1, BCL2L11, BCL3, BCL9L, BEGAIN, BET1, BET1L, BEX2, BHLHE41, BICDL2, BID, BIK, BLNK, BLOC1S2, BLTP3A, BLVRB, BMP6, BOD1, BOD1L2, BRAF, BRI3, BSCL2, BTBD19, BZW2, C10orf95, C12orf76, C15orf40, C15orf61, C1orf210, C20orf204, C20orf96, C21orf91, C22orf23, C5AR1, C6orf132, C7orf57, C8orf33, CA11, CA2, CA5B, CACNG8, CADM4, CAMKK1, CAMP, CAMSAP1, CAMSAP3, CANX, CAPN12, CAPZA2, CARD14, CARS1, CASK, CASKIN1, CASZ1, CBARP, CBLB, CBLL1, CBS, CBX4, CBX6, CBX7, CCDC17, CCDC8, CCDC88C, CCNA1, CCNB1IP1, CCNI, CCNJ, CCNJL, CCPG1, CD24, CD55, CD72, CDC42EP1, CDC42SE2, CDH13, CDHR1, CDIP1, CDK2AP2, CDKL1, CDKN1A, CDKN2B, CEBPA, CEBPB, CEBPD, CEBPG, CEL, CELSR1, CELSR2, CELSR3, CEP120, CEP170B, CEP20, CERS3, CES2, CES3, CFAP263, CFAP53, CFAP70, CGB7, CHAC1, CHCHD10, CHCHD3, CHGB, CHLSN, CIART, CIMAP1B, CIRBP, CIZ1, CKB, CKMT1B, CLASP1, CLBA1, CLDN1, CLDN15, CLDN7, CLGN, CLHC1, CLIC3, CLIP4, CLK3, CLMN, CMC4, CMTM4, CNIH1, CNNM3, CNNM4, CNOT4, CNTNAP2, COA8, COG5, COL18A1, COL7A1, COPG2, COQ8A, COX19, COX6B2, COX7A2L, COXFA4L2, CPLANE2, CPSF4, CRACDL, CRAT, CRB3, CREB3L2, CREBRF, CRIP2, CROCC, CRTC1, CRTC3, CRY2, CRYBG2, CRYGS, CSNK1G1, CSNK2A1, CSNK2A2, CSRNP2, CSTA, CTBS, CTDSP2, CTF1, CTH, CTSD, CTSH, CTU1, CTU2, CUL9, CUX1, CUX2, CYB561, CYB561A3, CYB561D1, CYC1, CYFIP2, CYP1B1, CYP2S1, CYP2U1, CYREN, CYSTM1, CZIB, DBP, DCAKD, DCUN1D2, DCXR, DDIT3, DDIT4, DDRGK1, DEF6, DEMA1, DENND11, DENND1C, DENND2C, DENND6B, DGAT2, DGKD, DGKE, DGKQ, DHDH, DHRS3, DIXDC1, DLG2, DLK2, DLL1, DMD, DMGDH, DMPK, DMRTA2, DMTN, DMWD, DNAJB2, DNAJB9, DNAJC3, DNAJC4, DNASE2, DND1, DOC2A, DOCK6, DOK4, DOK7, DOP1A, DOP1B, DPH5, DPP7, DPYD, DSC3, DSG3, DTX4, DUOX1, DUS4L, DUSP1, DUSP10, DUSP8, DXO, E2F5, ECE1, ECH1, ECHDC3, ECI1, ECM2, EDEM2, EEF1AKMT3, EEF2, EEIG1, EID2B, EIF1, EIF1B, EIF3F, EIF4E3, EIF4EBP1, EIF4EBP3, ELFN2, EMC7, ENGASE, ENO3, ENTPD2, ENTPD3, EPAS1, EPB41, EPB41L4B, EPHB3, EPHX1, EPPK1, EPS8, EPS8L2, ERCC8, EREG, ERFE, ERICH2, ERN1, ERRFI1, ESRP1, ESRRA, ESYT2, ETHE1, ETS2, EVA1C, EVC2, EVPL, EXOSC5, EZH1, F8, FADS3, FAHD2A, FAM107B, FAM120AOS, FAM131B, FAM135A, FAM167A, FAM169A, FAM185A, FAM193B, FAM220A, FAM241A, FAM24B, FAM3C, FAM53B, FASTK, FAXDC2, FBRSL1, FBXO2, FBXO25, FBXO27, FBXO32, FBXO42, FBXW4, FCHO1, FDXR, FGF2, FHIP1A, FHL1, FHL3, FKBP11, FLNC, FLYWCH1, FMNL1, FOSL2, FOXA2, FOXC1, FOXP4, FSD1, FSIP1, FTH1, FTL, FUCA2, FUT1, FUT3, FXYD3, FYN, FYRD1, GAA, GAB2, GABRE, GADD45A, GAL3ST4, GALC, GALNS, GAPDHS, GAREM1, GASK1B, GATA6, GCAT, GCC1, GCLC, GCNT4, GDF15, GDPD1, GFPT1, GHDC, GID4, GJB4, GLIS2, GLS2, GM2A, GOLT1B, GPC1, GPC2, GPCPD1, GPR108, GPSM1, GPT2, GRAMD2A, GRAMD4, GRHL1, GRHL2, GRHL3, GRINA, GRPEL2, GSAP, GSDMB, GSE1, GSTK1, GSTM3, GSTZ1, GTF2IRD1, GUCA1B, H1-0, HACD2, HACD4, HAGHL, HAP1, HBEGF, HDAC11, HDAC5, HDDC3, HEATR6, HEPHL1, HERPUD1, HES2, HES6, HES7, HEXD, HEXIM2, HEY1, HID1, HILPDA, HINFP, HIPK2, HLA-E, HMGCL, HNRNPA1L2, HOMER2, HOOK1, HOXB9, HPS1, HR, HSBP1L1, HSD17B8, HSF4, HSPA13, HSPB1, HTR7, IAH1, IARS1, ICA1L, ICAM5, ID1, ID3, IDUA, IFRD1, IFT140, IFT20, IFT46, IGF2, IGF2BP1, IKBKB, IL11, IL13RA2, IL17D, IL20RB, IL33R, IMMP2L, IMPDH1, IMPDH2, INCA1, ING3, ING5, INKA2, INPP5D, INTS10, IQSEC2, IRAG2, IRAK1BP1, IRF2BPL, IRF5, IRS2, IRX2, IRX4, ISCU, ITPR1, ITPRIP, IZUMO1, JAG2, JAK3, JDP2, JHY, JMJD7, JMY, JUNB, JUND, KANK3, KANK4, KANSL2, KANSL3, KAT8, KAZN, KCNAB2, KCNG1, KCNJ5, KCP, KCTD15, KDM4B, KDM6B, KDM7A, KHNYN, KIAA1549, KIF21B, KIFC2, KITLG, KLC4, KLF11, KLF13, KLF4, KLF5, KLF9, KLHDC10, KLHDC8B, KLHL24, KLHL26, KLHL29, KMT2C, KMT5B, KMT5C, KRABD3, KRT14, KRT16, KRT17, KRTCAP3, LAMB1, LAMB2, LARP1B, LARP6, LCAT, LCMT1, LCN2, LDAF1, LDLRAD3, LETMD1, LFNG, LHPP, LHX6, LIAS, LIF, LIMCH1, LIME1, LITAF, LLGL2, LMBR1, LMO4, LMTK3, LNX2, LOC728392, LONP1, LRATD1, LRATD2, LRP1, LRP11, LRRC23, LRRC27, LRRC8B, LRRC8E, LRRFIP1, LRRFIP2, LSM14B, LSM8, LTB4R, LTB4R2, LTBP4, LTO1, LUC7L2, LURAP1L, LY6D, LYRM7, LYRM9, LZTS3, MACROD1, MAFK, MAN2A2, MAOA, MAP1LC3A, MAP1LC3B, MAP1LC3B2, MAP2K5, MAPDA, MAPK10, MAPK12, MAPK15, MAPK8IP1, MAPT, MARVELD2, MAST4, MATN2, MBNL2, MCC, MED10, MEGF6, MEIS1, MEST, MET, METRNL, METTL16, METTL25B, METTL2B, METTL6, MFGE8, MFSD6, MIA2, MIB2, MICALL1, MICALL2, MID1IP1, MIDN, MIEF1, MIF4GD, MIGA2, MINDY2, MISP, MKLN1, MKNK2, MKRN1, MLPH, MMP1, MMP10, MMP25, MMP28, MMP9, MNT, MOB3C, MORN1, MORN4, MPP7, MRNIP, MRPS33, MSC, MT1E, MTHFD1L, MTHFD2, MTIF2, MTSS1, MTSS2, MTX3, MXD1, MXRA7, MYC, MYCL, MYH11, MYNN, MYO15B, MYO5B, NADSYN1, NAMPT, NAPSA, NAT14, NAT9, NATD1, NAV2, NAXD, NBPF1, NCOA3, NDUFB9, NECAB3, NECTIN4, NEDD9, NEK3, NEO1, NFATC3, NFE2L1, NFE2L2, NFIL3, NFKBIL1, NGFR, NHEJ1, NHERF2, NHSL1, NHSL3, NINJ1, NIPA1, NIPAL4, NKPD1, NKX2-8, NLGN2, NLRP1, NME3, NMNAT1, NOB1, NOP53, NOTCH1, NOTCH3, NOXA1, NPAS2, NPC1, NPDC1, NPEPL1, NPR2, NR1D2, NRCAM, NRP2, NSG1, NSMAF, NSUN5, NT5M, NTF4, NTN4, NTSR1, NUB1, NUDT14, NUDT22, NUMBL, NUPR1, NXPH4, OCLN, ODC1, OGT, OLFML2A, OPLAH, ORAI2, ORAI3, ORC5, OSBPL2, OSBPL6, OSGIN1, OXLD1, P2RX4, P2RX5, P4HA2, P4HTM, PABPC1, PABPC1L, PABPC3, PACS2, PACSIN3, PAN2, PAOX, PAPPA2, PAQR6, PAQR7, PARP6, PARVB, PAWR, PCBD2, PCCB, PCDH1, PCDHGA10, PCDHGB5, PCGF5, PCK2, PCSK4, PDE4A, PDGFA, PDGFB, PDK2, PDRG1, PER1, PER2, PEX11G, PEX16, PFN4, PGAP2, PGF, PGLS, PGPEP1, PHF1, PHF8, PHGDH, PHKA1, PHLDA1, PHLDB3, PHPT1, PHYKPL, PIGZ, PIK3R1, PITPNM3, PITX1, PKIG, PKN1, PLAGL2, PLCH2, PLEKHF1, PLEKHH3, PLEKHM3, PLIN1, PLIN4, PLK3, PLPP5, PLPPR2, PLXND1, PMPCB, PNPLA2, PNPLA4, PNPLA8, POGLUT3, POLD4, POLH, POLL, POLR1H, POLR2J, PORCN, POT1, POU2F2, POU6F1, PPCDC, PPDPF, PPIP5K1, PPL, PPM1J, PPP1R14C, PPP1R15A, PPP1R3E, PPP2R5B, PPP4R4, PRAF2, PRICKLE3, PRKAB1, PRKCE, PRKCH, PRKG2, PRODH, PROSER1, PROX2, PRR3, PRRC2B, PRRT1, PRSS16, PRSS27, PRXL2A, PSAT1, PSPH, PTDSS2, PTGES, PTGS1, PTK6, PTP4A1, PTP4A3, PTPRCAP, PTPRK, PTPRM, PTPRU, PUS7, PVR, PXK, PYCARD, PYCR1, QRICH2, QTGAL, RAB11FIP1, RAB11FIP4, RAB17, RAB24, RAB38, RAB39B, RAB3D, RAB3IP, RAB6A, RAB6C, RAB6D, RAD50, RAET1G, RALGAPA2, RALGDS, RANGAP1, RAPGEFL1, RARG, RASA1, RASSF6, RBCK1, RBM18, RBM33, RCBTB2, RCOR1, REEP4, REEP6, REPIN1, RETREG1, RETSAT, REXO4, RFNG, RFX2, RFXANK, RGL3, RGP1, RGS3, RHBDD2, RHBDL1, RHOD, RHPN1, RILPL2, RINL, RINT1, RIPK2, RIPK4, RNF125, RNF128, RNF144B, RNF208, RNF32, RNF41, RNF44, ROBO3, ROGDI, RPAIN, RPL13A, RPL14, RPL28, RPS12, RPS16, RPS27, RPS6KA2, RRM2B, RSL24D1, RTCA, RUNX1, RUNX2, RWDD2A, SACK1F, SAMD10, SAMD12, SAT1, SBF1, SCAMP4, SCNN1D, SDC4, SDHAF1, SDSL, SEC11C, SEC63, SEL1L, SEL1L3, SELENOS, SEMA3B, SEMA4A, SEPHS2, SERINC5, SERP1, SERPINA3, SERPINB1, SERPINB13, SERPINF1, SERTAD1, SESN2, SETD4, SETD6, SEZ6L2, SGPL1, SGPP2, SGTB, SH2B2, SH3BP2, SH3BP4, SH3TC1, SH3YL1, SHANK2, SHC3, SHMT2, SIDT2, SIGIRR, SIPA1L1, SIRAL2, SIRT7, SLC13A3, SLC16A4, SLC16A5, SLC16A7, SLC1A4, SLC1A5, SLC22A15, SLC22A23, SLC24A1, SLC25A23, SLC25A27, SLC25A29, SLC27A1, SLC27A2, SLC29A2, SLC29A3, SLC29A4, SLC2A1, SLC2A11, SLC2A8, SLC2A9, SLC30A1, SLC31A1, SLC35B4, SLC35D4, SLC35E2B, SLC37A3, SLC38A1, SLC38A2, SLC39A14, SLC39A6, SLC3A2, SLC43A1, SLC43A2, SLC45A4, SLC47A1, SLC47A2, SLC48A1, SLC4A2, SLC4A5, SLC5A3, SLC66A3, SLC67A1, SLC6A15, SLC6A9, SLC7A1, SLC7A11, SLC7A5, SLC7A8, SLC9A5, SLC9A8, SLC9A9, SLC9B2, SLCO4A1, SLIT3, SLPI, SMARCD3, SMIM14, SMO, SMOX, SMPD3, SMUG1, SNAPC2, SNAPC5, SND1, SNX18, SNX24, SORT1, SOWAHB, SOWAHC, SPATA18, SPECC1, SPIN3, SPIRE1, SPMIP4, SPSB2, SPTBN2, SPX, SQSTM1, SRA1, SREBF1, SRGAP3, SRPK2, SRPRB, SRXN1, SS18L1, SSBP2, SSR1, ST6GAL1, ST6GALNAC2, ST6GALNAC3, ST6GALNAC4, ST7, STAT4, STC2, STEAP3, STIM1, STK32C, STMP1, STOM, STUB1, SULF1, SULF2, SUMF2, SURF1, SYBU, SYNE3, SYNGR2, SYNGR3, SYNPO, SYPL1, SYT7, SYT8, SYTL1, SYTL2, SYVN1, TACC2, TADA2B, TAF1D, TAF3, TAF4B, TAF9, TANC2, TAOK3, TBC1D14, TBC1D16, TBL1X, TCEA1, TCEA2, TCF12, TCP11L1, TEAD3, TEF, TEKTIP1, TES, TFEB, TGFB1, TGIF1, THAP3, THAP5, THBD, THBS4, THOC6, THRB, TIGAR, TIGD6, TIMM44, TIMM9, TIMP3, TIMP4, TLCD2, TM7SF2, TMC4, TMC6, TMED4, TMEM120B, TMEM125, TMEM129, TMEM134, TMEM139, TMEM140, TMEM150A, TMEM167B, TMEM168, TMEM179B, TMEM184A, TMEM186, TMEM192, TMEM205, TMEM209, TMEM225B, TMEM238, TMEM267, TMEM268, TMEM38A, TMEM39A, TMEM42, TMEM52, TMEM63B, TMEM86B, TMEM8B, TMLHE, TNFRSF10D, TNFRSF14, TNFRSF21, TNPO3, TNRC18, TOP1MT, TP53I13, TP53INP1, TP73, TPD52L1, TRAM1, TRAPPC6A, TRAPPC6B, TREM2, TRHDE, TRIB1, TRIB3, TRIM24, TRIM29, TSC22D3, TSLIG3C, TSNARE1, TSPAN1, TSPAN31, TSPAN33, TSPYL2, TSSC4, TSSK6, TST, TSTD2, TTBK2, TTC39B, TTC39C, TTC9C, TTLL1, TTYH2, TUBE1, TXNDC5, TXNIP, TXNRD1, TYW1, U2AF1L4, UBE2H, UBIAD1, UBN2, UBXN1, UCN2, ULBP1, ULK1, ULK3, UNC5B, UPP1, USH1G, USP3, USP36, UST, VASN, VAV2, VEGFA, VGLL3, VIPR1, VLDLR, VSNL1, VWA7, WARS1, WASF2, WASL, WDR91, WDSUB1, WFS1, WHRN, WIPF1, WIPI1, WNT7B, WNT9A, XBP1, XPC, XPOT, XRRA1, YARS1, YIF1A, YIPF1, YIPF4, YTHDF1, ZBTB16, ZBTB21, ZBTB24, ZBTB7A, ZC3H6, ZC3H8, ZC3HAV1L, ZCCHC7, ZDHHC1, ZDHHC24, ZDHHC4, ZFAND1, ZFAND2A, ZFAND3, ZFHX2, ZFP1, ZFP2, ZFP41, ZFPL1, ZFPM1, ZFR, ZFTRAF1, ZFYVE1, ZHX2, ZKSCAN1, ZKSCAN2, ZMAT3, ZMIZ1, ZMYND8, ZNF134, ZNF146, ZNF185, ZNF202, ZNF213, ZNF22, ZNF227, ZNF275, ZNF277, ZNF282, ZNF30, ZNF319, ZNF333, ZNF358, ZNF385C, ZNF398, ZNF408, ZNF419, ZNF425, ZNF426, ZNF436, ZNF467, ZNF473, ZNF48, ZNF497, ZNF517, ZNF555, ZNF561, ZNF579, ZNF580, ZNF581, ZNF598, ZNF620, ZNF621, ZNF664, ZNF674, ZNF688, ZNF696, ZNF699, ZNF7, ZNF768, ZNF770, ZNF773, ZNF775, ZNF777, ZNF783, ZNF784, ZNF786, ZNF800, ZNF816, ZNF846, ZNF862, ZNF875, ZP3, ZSCAN25, ZSCAN29, ZSCAN31, ZSCAN32, ZSWIM7, ZSWIM9, ZXDA, ZXDB, ZYX
